Source: Rummagene, which extracts columns of genes from supplementary tables. Genes are given as human symbols even where the study used another organism, and not in the table's order.

Genes (727): ABCA10, ABCA6, ABCA8, ABCA9, ABCB5, ABCD2, ACADL, ACAP1, ACKR1, ACTN2, ACVR1C, ADAMTS18, ADCYAP1R1, ADGRD2, ADGRE3, ADGRG4, ADGRG5, ADH1A, ADH1B, ADH1C, ADH4, ADIPOQ, ADRA1A, ADRB1, AGMO, AICDA, AK5, AKAP12, AKR1B10, ALAS2, ALB, ALDH1L1, ALDH3A1, ALKAL2, ALX4, ANGPT4, ANGPTL1, ANGPTL5, ANGPTL7, ANK2, ANKRD35, ANKRD53, ANO3, ANO4, AOC3, AOX1, APOB, AQP5, AQP7, ART4, ARX, ASPA, ASTN1, ATOH8, ATP1A2, B3GALT1, BANK1, BBOX1, BCL11A, BEND4, BHMT2, BLK, BMP2, BMP6, BMX, BRDT, BTLA, BTN1A1, BTNL9, C10orf90, C11orf21, C12orf42, C14orf180, C16orf54, C1QL2, C1QTNF12, C6, C7, C8B, C8orf34, CA3, CA4, CA6, CA9, CADM3, CALB2, CAPN6, CAPNS2, CARTPT, CATSPERT, CAV1, CAV2, CAVIN2, CCDC141, CCDC178, CCDC190, CCDC69, CCL13, CCL14, CCL18, CCL19, CCL21, CCL23, CCL24, CCR7, CD1C, CD209, CD244, CD27, CD300LG, CD36, CD3D, CD3E, CD3G, CD40LG, CD5, CD52, CD96, CDH10, CDH19, CDH20, CDO1, CETP, CFHR1, CFP, CFTR, CHGA, CHGB, CHIT1, CHL1, CHRDL1, CHRNA4, CHST4, CIDEA, CIDEC, CKMT2, CLCA2, CLCA4, CLDN19, CLDND2, CLEC10A, CLEC4C, CLEC4D, CLEC4G, CLEC6A, CLNK, CMA1, CMTM5, CNKSR2, CNMD, CNR2, CNTNAP3, CNTNAP4, COL17A1, COL25A1, COL6A6, CPA1, CPA2, CPB2, CR1, CR2, CRHBP, CRIPTO3, CRYAB, CSF3, CSMD3, CSN1S1, CSN3, CST9, CTSW, CXCL2, CXCL3, CXCL5, CXCL6, CXCL9, CXCR5, CXorf49B, CXorf65, CYP1A1, CYP24A1, CYP2A13, CYP2A6, CYP2A7, CYP2C9, CYP4F3, DAZL, DCANP1, DCD, DCT, DDR2, DDX25, DEFB1, DES, DKK4, DLK1, DLX1, DMD, DMRT2, DMRTA1, DNAAF6, DNASE1L3, DNER, DOCK11, DPP6, DPPA4, DPT, DRD2, DTHD1, EBF1, EBF3, ECRG4, EDAR, EDN3, EGFR, ELFN2, ENAM, ENPP2, EOMES, EPB42, EPHA6, EPHX4, EPO, EREG, ERICH5, ERN2, ESR2, FABP6, FABP7, FADS6, FAM107A, FAM181B, FAM89A, FAT2, FBXO40, FCER2, FCRL1, FCRL3, FCRL5, FCRLB, FDCSP, FGF2, FGFBP2, FGFR3, FGFR4, FGG, FMO2, FOLR2, FOXD3, FOXE1, FOXI3, FREM1, FRRS1L, FUT7, FXYD1, G0S2, GABRA2, GABRA4, GABRG1, GABRP, GABRQ, GALNT15, GATA4, GDF10, GDF5, GFAP, GFRA2, GIPC2, GLP2R, GLRA3, GLYAT, GNG13, GP1BA, GPBAR1, GPC3, GPD1, GPIHBP1, GPR12, GPR15, GPR171, GPR174, GPR18, GPR55, GPX3, GRIA1, GRIA4, GRIK1, GSTA1, GSTA3, GTSF1L, GYS2, GZMB, GZMK, GZMM, H3C12, HBD, HEMGN, HEPACAM, HEPN1, HHATL, HHLA2, HIF3A, HKDC1, HMGCLL1, HMSD, HOXA5, HOXA6, HPCAL4, HPSE2, HRCT1, HRH3, HS3ST4, HS3ST5, HSD11B1, HSD17B13, HSD17B2, HSD3B2, HSF5, HSPB6, HSPB7, HTR2A, IDO2, IGSF10, IKZF3, IL12B, IL17B, IL18RAP, IL22RA2, IL33, IL36G, IL7R, INA, INHA, INSYN2B, IQCJ, IQSEC3, IRAG2, IRF4, IRX6, ISL2, ITGA7, ITIH1, ITIH2, ITIH5, ITK, ITPRID1, KCNA1, KCNA2, KCNA4, KCNB1, KCNC1, KCNH8, KCNIP2, KCNJ16, KCNQ5, KCNS1, KIAA0408, KIF25, KIR2DL4, KIR2DS4, KIR3DL1, KIR3DL2, KIRREL3, KISS1, KLF14, KLHL33, KLK13, KLK5, KLK6, KLK7, KLK8, KLRC1, KLRC4, KRT13, KRT14, KRT24, KRT4, KRT77, KRT79, KRTDAP, KY, LCK, LCN10, LEMD1, LEP, LGALS12, LGALS2, LGALS7B, LGI1, LHCGR, LHFPL4, LHX1, LHX9, LILRB5, LIPE, LMO1, LRRC2, LRRC3B, LRRC7, LRRN3, LRRN4CL, LRRTM3, LRRTM4, LTB, LY9, LYVE1, MAGEA11, MAL, MAMDC2, MAP1LC3C, MASP1, MATN4, MEOX1, MEOX2, MIA, MIA2, MKX, MME, MMP27, MMRN1, MPZ, MRAP, MRC1, MRGPRX3, MS4A1, MUC7, MUSK, MYBPC2, MYF6, MYH1, MYH2, MYH6, MYH7, MYOC, MYOG, MYT1, NAALAD2, NCAM1, NCR1, NCR3, NEFH, NELL1, NEUROG2, NGFR, NIBAN3, NKG7, NMNAT2, NOS1, NPR1, NPY, NPY2R, NRG2, NTF3, NTRK2, NTS, NUGGC, NXPH1, OCA2, ODAM, OOEP, OPRPN, OSR1, OTC, OVCH2, OXTR, P2RX6, P2RY14, PAK3, PAK5, PALMD, PAPPA2, PARP15, PATL2, PAX5, PCDH10, PCDH11X, PCDH9, PCK1, PCOLCE2, PCSK1, PCSK2, PDCD1, PDE1C, PDE2A, PDE3B, PEG3, PENK, PGA3, PGLYRP2, PI16, PIGR, PIK3C2G, PIRT, PIWIL2, PKHD1L1, PLA2G2A, PLA2G2D, PLAC8, PLIN1, PLIN4, PLP1, PLXNA4, PM20D1, PMP2, PNCK, PNLIPRP3, PNMA3, PNOC, PON1, PON3, POU2AF1, POU3F3, PPP1R16B, PPP1R1A, PPP2R2B, PRAME, PRF1, PRKCB, PRKCQ, PROK2, PROKR1, PRRG3, PRRT4, PRSS12, PSCA, PSMA8, PTGDS, PTGFR, PTGS2, PTN, PTX3, PVALB, PYGM, PYHIN1, RAB3C, RBP4, RDH5, REC8, RELN, RFX6, RIPOR2, RNF150, RNF186, ROPN1, ROPN1B, RPL3L, RSPO3, RTP5, RYR3, S100B, S1PR4, SAA1, SAA2, SAA4, SACK1C, SAMD5, SBK2, SBSN, SCARA5, SCG3, SCGB3A2, SCGN, SCML4, SCN3A, SCN3B, SCN4A, SCN9A, SCRG1, SCTR, SEC14L4, SELP, SERPINB13, SERPINB3, SEZ6, SFRP1, SFTPA2, SFTPB, SH2D1A, SHC4, SHD, SHISA3, SIAH3, SIRPG, SIT1, SLAMF1, SLAMF6, SLC12A1, SLC12A3, SLC12A5, SLC14A2, SLC16A12, SLC16A7, SLC17A7, SLC19A3, SLC22A12, SLC22A3, SLC26A7, SLC28A3, SLC29A4, SLC4A1, SLC4A4, SLC6A14, SLC6A15, SLC6A2, SLC7A10, SLC7A14, SLCO1A2, SLCO1C1, SLIT1, SLITRK1, SLITRK2, SMOC1, SMR3B, SMYD1, SNORC, SOST, SOX10, SOX2, SPANXB1, SPATA22, SPHKAP, SPIB, SPMIP5, SPMIP8, SPOCK3, SPRR1A, SPX, SRRM4, ST8SIA2, STAB2, STAC, STAC2, STK32A, STUM, SULT1E1, SVEP1, SYN2, SYNE3, SYNM, SYT1, SYT13, SYT14, TACR1, TAFA4, TAT, TBC1D10C, TBX21, TCL1A, TCN1, TENM1, TF, THEMIS, THRSP, TIFAB, TIGIT, TIMP4, TKTL1, TLR10, TMC2, TMEM100, TMEM132C, TMEM273, TMEM37, TMEM71, TMPRSS11A, TMPRSS11D, TMPRSS9, TNFRSF13B, TNFRSF9, TNMD, TNNT3, TNXB, TP53TG5, TPH1, TPO, TRABD2A, TRARG1, TRAT1, TRDN, TREML2, TRH, TRHDE, TRIM29, TRPA1, TRPM3, TRPM6, TSHZ2, TSKS, TSLP, TSPAN7, TTC24, TTYH1, TXK, UBASH3A, UBD, UCP1, UGT1A6, UGT1A7, UGT2B10, UGT2B11, UGT2B28, UGT2B4, UGT8, UNC80, UPK1B, USP44, VEGFD, VIT, VSTM2A, VSX2, WFDC5, WIF1, WNT1, WNT11, WNT16, WNT7A, XCR1, XIRP2, XKR4, XPNPEP2, ZAP70, ZBED2, ZBTB16, ZDHHC22, ZIC2, ZIC3, ZNF703, ZNF831
Column: Table_7.xlsx-sheet1-Table_S7_Significantly_differentially_expressed_gene_in_cluster1_and_cluster2_samples_within_luminal_A_subtype_with_criteria_of_log2FoldChange_0_58_padj_0_05
Caption: Click here for additional data file

Genes (577): ABCA9, ABCD2, ACAP1, ACOXL, ADAMDEC1, ADAMTS20, ADCY10, ADGRD1, ADGRG3, ADGRG5, ADRB1, ADTRP, AFF3, AFP, AGTR1, AICDA, AIM2, ALB, ALDH3A1, AMER3, AMPD1, AMTN, ANK1, ANKRD1, ANPEP, ARHGAP36, ARK2C, ASCL1, ASCL4, ASTN2, ATP6V1B1, ATRNL1, B4GALNT2, BANK1, BCL11B, BEND4, BIRC3, BLK, BMP5, BSN, BTLA, BTNL8, C12orf60, C16orf54, C1QL1, C2CD4A, C5orf46, CA10, CA11, CA14, CACNA1E, CACNA1F, CACNA2D2, CACNB4, CADM3, CAMK4, CARD11, CASP5, CBLN1, CCDC85A, CCL13, CCL18, CCL19, CCL21, CCL23, CCL25, CCL5, CCN6, CCR2, CCR4, CCR5, CCR6, CCR7, CD19, CD1B, CD1C, CD1E, CD2, CD22, CD226, CD244, CD247, CD27, CD28, CD38, CD3D, CD3E, CD3G, CD40LG, CD48, CD5, CD52, CD6, CD70, CD79A, CD79B, CD8A, CD8B, CD96, CDH7, CDHR1, CDKL2, CDO1, CEACAM21, CEACAM4, CFAP157, CFAP47, CFAP52, CFAP61, CFP, CHI3L2, CHRDL1, CHRNA9, CHRNB2, CITED1, CLEC10A, CLEC12A, CLEC4C, CLEC4D, CLEC4E, CLEC6A, CLNK, CLSTN2, CNR2, CNTNAP3, COL22A1, COL4A3, COL4A4, COL6A5, CPA6, CPB1, CPB2, CR1, CR2, CRTAM, CSF2RB, CST7, CTLA4, CTSW, CUX2, CXCL10, CXCL11, CXCL9, CXCR3, CXCR5, CXCR6, CXorf65, CYP11A1, CYP24A1, CYP26A1, CYP26C1, CYP2A6, CYP2C8, CYTIP, DAB1, DACH2, DCAF12L1, DCANP1, DCX, DEUP1, DIO3, DISP2, DLGAP1, DMBT1, DNAH8, DNAI3, DOC2A, DOK7, DPP6, DPY19L2, DSEL, DTHD1, ENTHD1, EOMES, EPHA3, EPHX4, EPO, ERICH3, ERMN, ESRRG, ETNPPL, FAM135B, FAM181B, FASLG, FCAMR, FCER2, FCN1, FCRL1, FCRL2, FCRL3, FCRL4, FCRL5, FCRL6, FCRLA, FGFR1, FPR2, FRAS1, FRG2C, FST, FUT7, FXYD2, GABRA3, GABRB3, GAD1, GBP5, GDA, GDAP1L1, GDF6, GDF9, GFI1, GFRA3, GJB7, GLT1D1, GNG4, GPA33, GPM6A, GPR141, GPR15, GPR158, GPR171, GPR174, GPR18, GPR26, GPR55, GRAP2, GRIA1, GRIN2A, GRM4, GSDMA, GSTM5, GSTP1, GTSF1L, GZMA, GZMB, GZMH, GZMK, GZMM, HAL, HECW1, HEPACAM2, HHLA2, HLA-DOB, HLA-DQA1, HMGCLL1, HOXB6, HSD11B1, HSD17B13, HSF5, ICOS, IDO1, IFNG, IGFBPL1, IGSF1, IKZF1, IL12B, IL18RAP, IL2, IL21R, IL22RA2, IL2RA, IL2RB, IL2RG, IL7R, INA, INSYN2A, IPCEF1, IRAG2, IRF4, IRF8, ITIH1, ITIH2, ITK, JAK3, JAML, JCHAIN, JSRP1, KCNA2, KCNA3, KCNC1, KCNC2, KCNE5, KCNG3, KCNJ10, KCNJ12, KCNJ3, KCNK3, KCNK9, KIF19, KIRREL3, KLK2, KLK3, KLRB1, KLRC1, KLRD1, KLRK1, KRT2, KRT81, LAIR2, LAX1, LCK, LCN12, LETM2, LGALS2, LGR5, LHFPL4, LIMD2, LPAR3, LRRN2, LRTM2, LSAMP, LTA, LTB, LY6G6C, LY9, LYVE1, LYZ, MAGEA9B, MAGEC2, MAL, MAP4K1, MARCO, MASP1, MAT1A, MCF2, MCHR1, MCOLN3, MCTP2, MIXL1, MMP1, MMP3, MMP9, MPO, MS4A1, MS4A15, MS4A8, MSH4, MT1G, MTUS2, MYBPC1, MYBPC2, MYH6, MYOZ2, NAT16, NCF1, NCR3, NEB, NEFH, NGB, NIBAN3, NKG7, NLGN4X, NLRP12, NME8, NMNAT2, NOVA1, NPY5R, NRXN1, NSG2, NTRK2, NTRK3, NTSR1, NUGGC, NXNL2, NXPH2, ODAD3, OLFM3, OLFM4, OR52N4, OXTR, P2RX1, P2RY10, P2RY4, P2RY8, PADI3, PAH, PAPPA, PARP15, PAX5, PCDHA9, PCSK1, PDCD1, PDE3B, PDE6A, PDZK1, PEX5L, PI15, PI16, PI3, PLA2G2D, PLA2G2F, PLAC1, PLAC8, PLAG1, PLEKHB1, PLP1, PNMT, PNOC, POU2AF1, POU2F2, PPP1R14D, PPP1R16B, PPP2R2B, PRF1, PRG4, PRKACB, PRKCB, PRKCQ, PSTPIP1, PTGDS, PTPN7, PTPRC, PTPRCAP, PTPRZ1, PXDNL, PYDC1, PYHIN1, RAB3C, RASGRP2, RBM20, RELN, RGL4, RIPOR2, RNF157, RRAD, RSPO4, RTBDN, RTP5, S100A9, S100G, S1PR4, SAMD3, SCARA5, SCGB1D2, SCGN, SCML4, SCN1A, SCN3B, SCNN1B, SCNN1G, SCRT1, SELP, SEPTIN1, SERPINF2, SEZ6L, SFTPB, SH2D1A, SH3RF2, SHISA3, SHISAL2A, SIRPG, SIT1, SLA2, SLAMF1, SLAMF6, SLAMF7, SLC12A3, SLC12A5, SLC13A5, SLC17A7, SLC22A3, SLC26A3, SLC30A8, SLC34A2, SLC39A6, SLC5A7, SLC8A2, SLCO5A1, SLFN12L, SLFN14, SLITRK2, SMCO3, SMOC1, SMTNL2, SNAP25, SNTN, SOCS1, SP140, SP5, SPATA22, SPATA46, SPIB, SPN, SPOCK2, STAB2, STAP1, STAT4, STK33, STXBP5L, STXBP6, SYCE1, SYCE3, SYN1, SYNDIG1L, SYT3, SYT4, TAT, TBC1D10C, TBX21, TCL1A, TDRD1, TDRD12, TDRD9, TEDDM1, TESPA1, TEX11, TF, THEMIS, TIFAB, TIGIT, TIMD4, TLR10, TLR9, TMC3, TMC8, TMEM132E, TMEM151A, TMEM163, TMEM61, TMIGD2, TMPRSS9, TNFRSF13B, TNFRSF13C, TNFRSF17, TNFRSF8, TNFRSF9, TNIP3, TNNT3, TOX, TP53TG3B, TRABD2A, TRAF3IP3, TRAT1, TREML2, TRIM55, TRIM74, TRIM9, TRPM8, TSHR, TTC24, TUBA3C, TUBA3D, TUBA3E, UBASH3A, UBD, UGT2B11, UGT2B4, ULBP3, UNC13A, VEPH1, VGF, VPREB3, VSIG2, VTN, VWA5B2, WDFY4, WNT1, WNT10A, WNT16, XCL1, XCL2, XCR1, XIRP1, XPNPEP2, ZACN, ZAP70, ZBED2, ZFP57, ZMAT4, ZNF208, ZNF215, ZNF280A, ZNF280B, ZNF676, ZNF683, ZNF80, ZNF831, ZPLD1
Column: Table_7.xlsx-sheet2-Table_S7_Significantly_differentially_expressed_gene_in_cluster1_and_cluster2_samples_within_luminal_B_subtype_with_criteria_of_log2FoldChange_0_58_padj_0_05
Caption: Click here for additional data file

Paper: PMC7878528
